Paper: PMC9484928
Source: Rummagene, which extracts columns of genes from supplementary tables. Genes are given as human symbols even where the study used another organism, and not in the table's order.

Column: CIN2022-6726662.nxml--Unnamed_0
Caption: Finally, the internal relationships between the criteria are presented in **Table 16**  Difuzzy relationship matrix of all social factorsC31C32C33C34C35
Genes (5): CD82 CKLF MIEN1 POLR3F POLR3G
